Paper: PMC12985386
Gene lists read by software from the paper's tables and supplementary files (Rummagene). Names were converted to human gene symbols, whatever the organism studied; row order is not kept.

Column: mmc5.xlsx-ST8-Unnamed_2
Genes (2359): A4GALT, A4GNT, AADAC, AARD, AASDH, ABAT, ABCA2, ABCA5, ABCC5, ABCC9, ABCE1, ABCG1, ABHD11, ABHD2, ABHD3, ABHD6, ABITRAM, ABLIM3, ABO, ABRACL, ACACB, ACAD10, ACAD9, ACADSB, ACAP1, ACAT1, ACCS, ACKR3, ACOT1, ACOT2, ACP3, ACP6, ACSF3, ACSL5, ACSM1, ACTA2, ACTG1, ACTL10, ACTR3C, ACVR1B, ACYP1, ACYP2, ADA2, ADAM10, ADAMTS1, ADAP1, ADCY3, ADCY9, ADCYAP1, ADGRE1, ADGRV1, ADHFE1, ADI1, ADIRF, ADISSP, ADK, ADORA1, ADPRH, ADPRM, ADTRP, AEBP1, AFF3, AFG2B, AGA, AGPAT5, AGR2, AHCYL2, AIF1, AIG1, AIM2, AK1, AK3, AK5, AK9, AKAP12, AKR1C1, AKR1C3, AKTIP, ALDH3A2, ALDH5A1, ALG8, ALKBH8, AMZ1, ANAPC13, ANAPC15, ANGEL2, ANGPT2, ANKDD1B, ANKLE2, ANKMY1, ANKRD26, ANKRD28, ANKRD29, ANKRD36B, ANKS1A, ANO5, ANPEP, ANXA3, ANXA4, ANXA5, ANXA6, AOAH, AP3M1, AP3M2, AP3S2, AP4M1, APBB3, APCDD1, APIP, APOBEC3A, APOBEC3B, APOBEC3C, APOBEC3F, APOC1, APOD, APOE, APOL4, APP, APRT, AQP3, ARAP1, AREG, ARF4, ARFIP1, ARHGAP9, ARHGEF28, ARHGEF3, ARHGEF7, ARL11, ARL15, ARL16, ARL5A, ARL6IP5, ARLN, ARMC9, ARPIN, ARRB1, ASAH1, ASB13, ASCC3, ASF1A, ASH2L, ASNSD1, ASPH, ASPSCR1, ATF1, ATF7IP2, ATG7, ATIC, ATL3, ATM, ATOSB, ATP13A4, ATP23, ATP2C2, ATP5MC1, ATP5MJ, ATP5PD, ATP5PO, ATP6V0A4, ATP6V0B, ATP6V0E2, ATP6V1D, ATP6V1E1, ATP8B1, ATP9B, ATPAF2, ATPSCKMT, ATXN7L3B, AZI2, B3GALNT1, B3GALT5, B3GLCT, B3GNT7, B3GNT8, B4GALT7, BACE2, BACH1, BAD, BAK1, BAMBI, BARD1, BARX2, BATF3, BBS4, BCAR1, BCL2L13, BCR, BDH2, BET1, BET1L, BICD1, BIN1, BIRC7, BKGD, BLM, BLOC1S4, BLOC1S5, BLTP3A, BLVRA, BNIP2, BORCS7, BPHL, BPNT1, BPTF, BRCA2, BRD3, BSG, BSPRY, BST1, BST2, BTBD10, BTG3, BTN2A1, BTN3A2, BUD31, C11orf21, C11orf24, C11orf71, C12orf57, C15orf40, C16orf54, C17orf67, C17orf75, C19orf12, C19orf33, C19orf38, C19orf47, C1GALT1, C1orf122, C1orf141, C1orf162, C1orf74, C2, C20orf96, C2orf81, C3AR1, C4BPA, C4orf33, C4orf36, C5orf22, C5orf63, C8B, C8orf48, C8orf76, C9orf152, C9orf72, CA1, CABLES1, CADM1, CALHM6, CALM2, CALM3, CAMK1D, CAMKK2, CAMLG, CAPG, CAPN12, CAPN2, CAPN8, CAPRIN2, CARD16, CARD19, CARD8, CARHSP1, CARMIL1, CARS1, CARS2, CASP3, CASP5, CASP7, CASP8, CAST, CAT, CATSPERE, CATSPERG, CBR1, CBR3, CBS, CBX6, CC2D1B, CCDC107, CCDC122, CCDC125, CCDC137, CCDC14, CCDC152, CCDC159, CCDC163, CCDC167, CCDC170, CCDC190, CCDC24, CCDC32, CCDC6, CCDC66, CCDC69, CCDC7, CCDC8, CCDC80, CCDC88A, CCDC90B, CCL23, CCL28, CCL3, CCL4L1, CCNDBP1, CCNG2, CCNT2, CCSER2, CCT5, CCT8, CCZ1, CCZ1B, CD101, CD151, CD164, CD1D, CD247, CD300A, CD300C, CD300E, CD302, CD320, CD33, CD36, CD37, CD3E, CD3G, CD40, CD44, CD52, CD55, CD59, CD5L, CD80, CD81, CD82, CDA, CDC123, CDC16, CDC25A, CDC25B, CDC42, CDC42BPA, CDC42EP1, CDCA7L, CDIP1, CDK10, CDK14, CDK18, CDK5RAP3, CDKL1, CDKN2AIP, CDYL, CEACAM19, CEACAM21, CEACAM3, CEACAM4, CEBPZOS, CEMIP2, CENPC, CENPK, CENPM, CENPN, CENPQ, CENPU, CENPV, CEP162, CEP19, CEP192, CEP20, CEP290, CEP43, CEP57, CEP63, CEP78, CEP85L, CERCAM, CERS6, CES1, CES3, CES4A, CFAP221, CFAP299, CFAP91, CFAP92, CFAP97, CFDP1, CFL2, CGNL1, CH25H, CHD1L, CHI3L2, CHIA, CHML, CHMP2B, CHMP4C, CHPF, CHPT1, CHRAC1, CHRM3, CHRNA5, CHRNB1, CHST11, CHST13, CHST15, CHURC1, CIAO1, CIBAR1, CIMAP3, CIMIP6, CIPC, CISD1, CKAP2, CKAP4, CKLF, CKMT1A, CLCN6, CLDN1, CLDN18, CLDN7, CLDN8, CLEC12A, CLEC1A, CLEC4A, CLEC4D, CLEC4F, CLEC7A, CLECL1, CLHC1, CLIC5, CLN8, CLNS1A, CLPP, CLPTM1L, CLSTN3, CLTB, CMAS, CMBL, CMC1, CMC2, CMIP, CMSS1, CMTM2, CMTM7, CNDP2, CNIH1, CNIH4, CNN2, CNOT8, CNPY2, CNPY4, CNR1, CNTLN, CNTNAP1, CNTRL, COA1, COA6, COG4, COG5, COG6, COL13A1, COL28A1, COL6A3, COL9A2, COLEC12, COMMD5, COMT, COPG2, COPZ2, COQ5, COQ7, COX16, COX4I1, COX6A1, COX7A2L, COXFA4L3, CPAMD8, CPED1, CPM, CPNE1, CPNE8, CPPED1, CPSF1, CPSF2, CPVL, CRAT, CRCP, CRIM1, CRIPT, CRLF3, CRY2, CRYBB2, CRYZ, CSGALNACT1, CSKMT, CSNK2A1, CST3, CST5, CSTB, CTBP1, CTBS, CTC1, CTLA4, CTNNAL1, CTNNBL1, CTSA, CTSH, CTSK, CTSW, CXADR, CXCL16, CYB5D2, CYB5R2, CYB5R3, CYBA, CYBRD1, CYGB, CYP17A1, CYP2S1, CYP39A1, CYP3A5, CYP4B1, CYP4V2, CYS1, CYSLTR2, CYSTM1, CYTH4, DAD1, DAGLA, DAP, DARS1, DAW1, DBI, DCAF13, DCBLD1, DCDC2, DCK, DCLRE1B, DCLRE1C, DCPH1, DCSTAMP, DCTN5, DCXR, DDO, DDRGK1, DDT, DDX11, DDX41, DDX43, DDX5, DDX51, DDX52, DDX60L, DEAF1, DECR2, DEF8, DEFB1, DEGS1, DENND10, DENND5A, DENND6A, DEPDC7, DEPTOR, DFFA, DGCR6, DGCR6L, DGKQ, DHCR24, DHDH, DHFR, DHRS1, DHRS12, DHRS4, DHRS4L2, DHRS7, DHRS9, DHX9, DIP2A, DIPK1A, DIS3L, DISP1, DKKL1, DLC1, DLEU7, DLG1, DMBT1, DMKN, DNAAF1, DNAH5, DNAJB5, DNAJC15, DNAJC18, DNAJC21, DNAJC30, DNAJC9, DNASE2, DNPH1, DNTTIP1, DOCK10, DOCK8, DOK3, DPEP2, DPH3, DPM1, DPP4, DPP7, DR1, DRAM1, DRAM2, DRAP1, DRC1, DRC8, DSC2, DSP, DSTN, DTD1, DTNB, DTWD1, DUOX1, DUOXA1, DUS3L, DUSP14, DYDC2, DYNC1LI1, DYRK4, DYSF, DZANK1, E2F5, EBPL, ECE1, ECHDC3, ECI2, ECSCR, EDC3, EED, EEF1AKMT2, EEF1AKMT3, EFCAB11, EFCAB13, EHMT2, EID1, EIF2AK1, EIF2AK4, EIF2B2, EIF3F, EIF4E2, EIF4G3, EIF5A, EIF6, EIPR1, ELAC2, ELAPOR1, ELF5, ELOA, ELOF1, ELP2, ELP5, EMC1, EMC9, ENAH, ENC1, ENDOG, ENOSF1, ENPP3, ENPP4, ENPP6, EOGT, EPB41, EPB41L3, EPB41L4A, EPHA4, EPHB4, EPHB6, EPHX1, EPM2A, EPN2, ERAP1, ERAP2, ERBB4, ERC1, ERCC1, ERGIC3, ERLN, ERN1, ERO1B, ERP27, ERV3-1, ERVMER34-1, ESR1, ETHE1, ETV7, EVA1A, EVC2, EVL, EXO5, EXOC1, EXOC2, EXOC3, EXOG, EXOSC6, EXT2, EZH1, F13A1, FAAP24, FADS1, FAHD1, FAIM2, FAM13A, FAM149B1, FAM177A1, FAM181A, FAM184A, FAM20C, FAM221A, FAM221B, FAM229B, FAM241A, FAM3B, FAM89A, FAM8A1, FANCA, FANCM, FANK1, FAR2, FAS, FASTKD1, FASTKD3, FASTKD4, FAXDC2, FBXL8, FBXO16, FCAR, FCER1G, FCER2, FCGR2C, FCGRT, FCHO1, FCHO2, FCRL1, FCRLB, FDFT1, FDX1, FDXR, FECH, FEN1, FEZ2, FFAR3, FFAR4, FGD2, FGF18, FGF7, FGFR1, FGG, FGL2, FGR, FHL3, FIBP, FIG4, FIGNL1, FILIP1L, FKBP14, FKBP9, FLAD1, FLOT1, FLVCR1, FMNL2, FMO5, FN3K, FN3KRP, FOLR3, FOXJ3, FOXP4, FPR1, FRRS1, FSTL4, FTCDNL1, FTSJ3, FUCA1, FUCA2, FUOM, FUT8, FXN, FXYD3, FXYD5, GAA, GABPB2, GADD45A, GADD45G, GALC, GALK2, GALM, GALNS, GALNT1, GALNT3, GALNT6, GANC, GAPDH, GAREM1, GAS2L3, GATC, GATD3, GBP3, GCFC2, GEMIN2, GEMIN7, GET1, GFM1, GFPT1, GGA1, GGACT, GGCT, GGCX, GGH, GGT1, GGT5, GGTA1, GIMAP1, GIMAP4, GIMAP6, GIMAP8, GINM1, GJB2, GKAP1, GLB1L, GLDN, GLIPR1, GLIPR1L2, GLMP, GLOD4, GLTP, GLUD1, GLUL, GM2A, GNAI1, GNG11, GNG12, GNG7, GNLY, GNMT, GOLGA8A, GOLGA8B, GOLM1, GOLPH3L, GORASP1, GOT2, GPA33, GPATCH4, GPC1, GPN3, GPR160, GPR161, GPR180, GPR27, GPR35, GPR65, GPRC5C, GPX1, GPX4, GPX7, GRAMD1A, GRAMD1B, GRHL1, GRHPR, GRK6, GSAP, GSDMD, GSDME, GSKIP, GSN, GSTM1, GSTM3, GSTM4, GSTP1, GSTT1, GSTT2, GTF2E1, GTF2IRD1, GTF3A, GTF3C1, GTPBP8, GUCY1B1, GULP1, GUSB, GXYLT2, GYPC, GZMB, H1-0, H4C11, H6PD, HACD3, HACD4, HAGHL, HBB, HDC, HDDC2, HDGFL3, HDHD2, HDHD5, HDLBP, HEATR3, HEATR6, HEBP1, HEBP2, HEMK1, HEMK2, HERPUD2, HES4, HEXB, HFE, HIBADH, HIBCH, HIF1A, HIKESHI, HILPDA, HIP1, HLA-A, HLA-B, HLA-C, HLA-DMA, HLA-DOA, HLA-DOB, HLA-DPA1, HLA-DPB1, HLA-DQA1, HLA-DQA2, HLA-DQB1, HLA-DQB2, HLA-DRB1, HLA-DRB5, HLA-F, HLCS, HLX, HMBS, HMGN3, HMMR, HNMT, HNRNPL, HNRNPU, HOMEZ, HOXB2, HOXB6, HP, HPGD, HPGDS, HPS1, HRAS, HS3ST3B1, HSBP1L1, HSD11B1, HSD17B11, HSD17B12, HSD17B13, HSD17B4, HSD17B7, HSD17B8, HSDL2, HSPB1, HSPB7, HSPB8, HTRA1, HTT, HYAL3, HYI, IAH1, ICAM2, ICAM3, ICAM4, ICE1, ICMT, ICOS, IDH2, IER3, IFIT5, IFITM10, IFITM2, IFITM3, IFNAR1, IFNGR2, IFNLR1, IFT46, IFT57, IGF2BP2, IGFALS, IGFBP2, IGFBP7, IGHMBP2, IGSF10, IGSF6, IKBIP, IKBKB, IL10RB, IL15RA, IL16, IL18BP, IL1R1, IL20RA, IL33R, IL34, ILK, IMMP2L, IMMT, IMP3, IMPDH1, INAFM1, ING4, INO80B, INPPL1, INTS4, INTS6, IP6K2, IQCB1, IQGAP1, IQGAP2, IQSEC3, IRF5, IRF7, ISCU, ISG15, ITGA1, ITGA4, ITGA6, ITGAE, ITGAM, ITGAX, ITGB1BP1, ITGB2, ITGB3BP, ITGB6, ITM2B, ITM2C, ITPK1, ITPR3, ITPRID2, IVNS1ABP, JAK3, JAML, JAZF1, JMY, JRKL, KALRN, KASH5, KATNAL1, KCNE3, KCNJ15, KCNK13, KCNK17, KCNMA1, KCNN4, KCNQ1, KCNS3, KDELR2, KDM1B, KDM4A, KDM5B, KHDRBS3, KIAA0040, KIF13A, KIF16B, KIF1B, KIF23, KIF2A, KIR3DL1, KLC2, KLHDC4, KLHL18, KLHL24, KLHL42, KLHL9, KLK1, KLK12, KLRC1, KLRC2, KNDC1, KNOP1, KNSTRN, KRI1, KRT10, KRT79, KRTCAP2, KSR1, KYAT3, KYNU, L1TD1, LACTB2, LAIR1, LAIR2, LAMB3, LAMC1, LAMTOR2, LAP3, LAPTM4B, LARS1, LBH, LCA5, LDAH, LDHC, LDLRAD1, LDLRAD3, LDLRAP1, LEMD1, LEPROTL1, LGALS1, LGALS2, LGALS3, LGALS4, LGALS9, LGMN, LHPP, LIAT1, LILRA2, LILRA3, LILRA5, LILRA6, LILRB4, LIMA1, LIMD1, LIMS2, LIN7A, LIN7B, LIPA, LITAF, LKAAEAR1, LLGL1, LMAN1, LMNB2, LMO2, LMTK1, LPAR5, LPCAT2, LPIN2, LPL, LRMDA, LRP8, LRPAP1, LRR1, LRRC23, LRRC37A2, LRRC4, LRRC52, LRRC61, LRRC63, LRRC8B, LRRCC1, LRRK2, LRWD1, LSG1, LSM2, LSP1, LST1, LTA4H, LTBR, LTF, LXN, LY86, LY96, LYNX1, LYPD5, LYRM1, LYZ, M6PR, MAB21L4, MACROH2A2, MAD1L1, MAF, MAG, MAN1C1, MAN2A2, MAN2B2, MANEA, MAP10, MAP1LC3B, MAP3K5, MAP3K7CL, MAP3K8, MAP4K1, MAP7, MAP9, MAPDA, MAPK10, MAPK13, MAPK9, MAPKAPK5, MARCO, MARVELD1, MAZ, MB21D2, MBNL2, MBOAT2, MCCC1, MCEE, MCM4, MCM5, MCMBP, MCMDC2, MCOLN2, MDC1, MDH2, ME3, MEAF6, MED10, MED19, MEGF6, MEI1, MESP1, METTL27, METTL2B, METTL4, METTL9, MEX3D, MFF, MFGE8, MFN1, MFSD6, MGAT2, MGLL, MGMT, MGST2, MIB2, MICA, MICAL1, MICB, MICU2, MIF4GD, MIIP, MINDY2, MITD1, MITF, MIX23, MKNK1, MKS1, MKX, MLEC, MLF1, MLKL, MLPH, MLST8, MMAB, MMACHC, MME, MMEL1, MMP17, MMP24OS, MMUT, MNAT1, MOB3C, MORN4, MOSPD3, MPC2, MPHOSPH6, MPRIP, MPST, MPV17L, MPV17L2, MPZL2, MRC1, MROH6, MRPL14, MRPL18, MRPL19, MRPL21, MRPL32, MRPL35, MRPL36, MRPL39, MRPL40, MRPL42, MRPL43, MRPL49, MRPL51, MRPL54, MRPS11, MRPS15, MRPS7, MRS2, MS4A14, MS4A4A, MS4A7, MSH2, MSH3, MSLN, MSR1, MSRB1, MTERF2, MTG2, MTHFD1L, MTHFR, MTRR, MTSS1, MTUS1, MUC15, MUCL3, MVB12A, MX1, MXRA7, MYBBP1A, MYDGF, MYL12A, MYL12B, MYL4, MYLK, MYO15A, MYO15B, MYO18A, MYO1E, MYO5A, MYOF, MYOM2, MYRFL, MZT2A, MZT2B, N4BP2, NAA38, NAAA, NADSYN1, NAGK, NAGPA, NALF1, NAP1L4, NAP1L5, NAPRT, NARS1, NARS2, NAT14, NAXE, NBEA, NBEAL1, NBPF3, NCALD, NCAPG2, NCDN, NCF4, NCK1, NCLN, NCOA3, NCOA4, NCR3, NDE1, NDNF, NDST1, NDUFA10, NDUFA12, NDUFA6, NDUFAF6, NDUFAF8, NDUFC2, NDUFS4, NDUFS5, NDUFS8, NDUFV1, NDUFV3, NECAP1, NECTIN2, NEDD1, NEDD4, NEIL2, NEK3, NEK6, NELFA, NELFCD, NEU4, NFE2L3, NHERF1, NHLH2, NHSL3, NID1, NIFK, NIM1K, NINJ1, NINJ2, NIPAL1, NIPSNAP3A, NKAPL, NLE1, NLN, NLRC4, NLRP2, NMB, NME1, NME3, NME4, NME6, NMI, NMRK1, NNT, NOD2, NOP10, NOP58, NOTCH2NLA, NPAS2, NPEPL1, NPHP3, NPIPA5, NPRL3, NQO2, NRBF2, NRG1, NRGN, NRIP1, NSF, NSFL1C, NSG1, NT5C3B, NT5E, NTAQ1, NTM, NTN4, NTPCR, NUCB1, NUCB2, NUDT13, NUDT14, NUDT15, NUDT18, NUDT2, NUDT22, NUDT5, NUDT7, NUDT9, NUP160, NUP42, NUP43, NUP58, NUP62, NUPR2, NXF1, NXPE3, OAS1, OAT, OAZ3, OCEL1, ODF2L, OGFOD3, OLR1, OMA1, OPN3, OPTN, ORMDL1, ORMDL3, OSBPL3, OSBPL5, OSCP1, OSTF1, OTUB2, OVCH1, OXLD1, OXTR, P2RY11, P2RY12, P4HA1, PAAF1, PACC1, PADI2, PADI4, PAK5, PALM3, PAM, PANX1, PAPSS1, PAPSS2, PAQR8, PARK7, PARP14, PARP4, PARVB, PASK, PAX8, PCBD1, PCCB, PCED1B, PCGF3, PCK2, PCMTD1, PCNX1, PCP2, PCP4L1, PCSK6, PCYOX1L, PDCD4, PDCD6, PDCD6IP, PDE8B, PDGFC, PDHB, PDHX, PDIA5, PDLIM4, PDPR, PDS5B, PDSS1, PDSS2, PDZD7, PEBP4, PELO, PENK, PEPD, PEX11G, PEX14, PEX16, PEX6, PFDN6, PGAM1, PGAP3, PGGHG, PGM2L1, PHETA2, PHF11, PHLDA2, PHPT1, PHYH, PID1, PIGB, PIGK, PIGP, PIK3C2G, PIK3R1, PILRA, PIM1, PINLYP, PITHD1, PITPNA, PITRM1, PKD2L1, PKIB, PLA2G1B, PLA2G4C, PLA2G4F, PLA2G6, PLAAT2, PLAC8, PLD1, PLD3, PLEKHA1, PLEKHA4, PLEKHA5, PLEKHA6, PLEKHB1, PLGRKT, PLOD2, PLPP1, PLPPR1, PLXDC1, PLXND1, PNKD, PNMA8A, PNO1, PNRC2, POC5, POFUT2, POFUT3, POGLUT1, POLI, POLR1D, POLR1E, POLR1F, POLR1H, POLR2A, POLR2L, POLR3K, POMC, POMZP3, PON2, PON3, POP5, POU2F1, PPA1, PPCDC, PPDPF, PPHLN1, PPM1N, PPP1R13L, PPP1R14C, PPP1R2, PPP1R21, PPP1R7, PPP2R1B, PPP2R3C, PPP6C, PPT1, PRAM1, PRCP, PRDM15, PRDX1, PRDX2, PRDX3, PRDX5, PREB, PRELID1, PRIM1, PRIM2, PRKAR1B, PRKCA, PRKCB, PRMT2, PRMT6, PROCR, PROK2, PRPF6, PRR13, PRR15, PRR29, PRR4, PRRT4, PRUNE2, PSAP, PSD3, PSIP1, PSMA3, PSMB4, PSMB9, PSMC2, PSMD3, PSMF1, PSMG1, PSMG4, PSORS1C1, PSTK, PTER, PTGIR, PTGR1, PTGR2, PTGR3, PTPN12, PTPN13, PTPRM, PTPRS, PTRHD1, PTTG1IP, PVR, PYGB, PYROXD1, PYROXD2, QPRT, QSOX1, QTGAL, RAB1A, RAB24, RAB27A, RAB29, RAB2A, RAB2B, RAB34, RAB38, RAB3C, RAB5A, RABEP1, RABL2B, RABL3, RAD17, RAD51C, RAD9A, RALB, RALGAPA1, RARRES2, RARS2, RASGEF1A, RASGRP2, RASSF1, RASSF4, RASSF7, RBBP4, RBM11, RBM43, RBM6, RBMS2, RBP1, RCC1L, RDH13, RDX, REEP5, REPS1, RER1, REST, RETN, RETREG1, REX1BD, RFK, RFLNB, RFPL4A, RFWD3, RGL4, RGS1, RGS14, RGS18, RGS2, RHNO1, RHOB, RHOBTB3, RIC3, RIDA, RIF1, RIMBP2, RIMKLB, RIN1, RIOK1, RIOK2, RIOX2, RIPK3, RITA1, RMDN2, RMI2, RMND1, RMP24, RNASE1, RNASEH2C, RNASEL, RNASET2, RNF122, RNF150, RNF167, RNF24, RNFT1, RNPEP, ROGDI, ROPN1B, ROS1, RPA2, RPAP1, RPH3A, RPH3AL, RPL10A, RPL12, RPL18A, RPL22L1, RPL24, RPL29, RPL36AL, RPL8, RPL9, RPS10, RPS16, RPS21, RPS26, RPS3, RPS3A, RPS6KA1, RPS6KL1, RRP12, RRP15, RRP7A, RSL24D1, RSPH3, RSU1, RTCA, RTN4, RUFY1, RUFY3, RUNX2, RWDD2A, RWDD2B, RYR1, S100A1, S100A13, S100A16, S100A6, S100B, S100P, S1PR4, SAMD12, SAMD4B, SAMD9L, SAMM50, SAR1A, SAXO6, SCAMP1, SCAMP2, SCAPER, SCARB1, SCARB2, SCD, SCFD1, SCFD2, SCGB2B2, SCGB3A2, SCIMP, SCIN, SCP2, SCPEP1, SCRN2, SDF4, SDHAF3, SDR39U1, SEC11A, SEC14L3, SEC14L6, SEC23B, SEC62, SECISBP2L, SECTM1, SELENOW, SELL, SEMA3C, SEMA6D, SERINC2, SERINC5, SERPINA1, SERPINB6, SERPINE1, SERPINF2, SERPING1, SESN3, SETD4, SETD9, SETDB2, SETMAR, SFTA2, SFTPD, SFXN2, SGSM3, SH2D4B, SH3BGRL3, SH3BP5, SH3YL1, SHISA4, SHMT1, SHROOM1, SHROOM3, SHTN1, SIAE, SIAH2, SIDT2, SIGIRR, SIGLEC12, SIGLEC14, SIGLEC16, SIGLEC5, SIN3B, SIPA1L2, SIRAL2, SIRPB1, SIRPB2, SIRT3, SKAP1, SKAP2, SKIC2, SLAMF9, SLC10A4, SLC11A1, SLC15A4, SLC16A1, SLC16A5, SLC17A5, SLC17A9, SLC1A4, SLC1A5, SLC1A7, SLC22A15, SLC22A16, SLC22A17, SLC22A4, SLC24A4, SLC25A19, SLC25A24, SLC25A39, SLC25A51, SLC27A2, SLC27A3, SLC28A3, SLC29A1, SLC29A3, SLC2A13, SLC2A8, SLC2A9, SLC31A1, SLC35B4, SLC35E2B, SLC35G1, SLC35H1, SLC36A1, SLC37A1, SLC38A2, SLC38A6, SLC38A7, SLC39A3, SLC41A3, SLC44A2, SLC60A2, SLC66A2, SLC67A1, SLC68A1, SLC6A12, SLC71A2, SLC75A1, SLC7A6, SLC8B1, SLC9A2, SLFN5, SLIT3, SLX9, SMAGP, SMAP1, SMARCD2, SMARCE1, SMC5, SMDT1, SMIM19, SMIM20, SMIM22, SMIM26, SMPD2, SMPD4, SMPDL3B, SMUG1, SMYD2, SNAI3, SNAP29, SNAPC5, SNRNP25, SNRNP27, SNRPB, SNX19, SNX20, SNX25, SNX7, SNX9, SOAT1, SOBP, SOCS1, SOCS6, SOD1, SOX4, SPAG1, SPAG17, SPATA20, SPECC1L, SPEF2, SPINK13, SPINK14, SPINK5, SPINT1, SPMIP8, SPNS1, SPOCD1, SPPL2A, SPRED2, SPRY1, SPRYD3, SPRYD4, SPSB2, SPTBN1, SPTLC3, SQSTM1, SRA1, SRBD1, SRP54, SRP72, SRPRB, SRR, SRSF10, SRSF6, SSC4D, SSH2, SSH3, SSPN, SSR2, ST14, ST3GAL5, ST6GALNAC1, ST6GALNAC2, ST6GALNAC6, ST7L, ST8SIA4, STAP1, STARD3NL, STARD4, STAT5A, STEAP2, STEAP3, STIM2, STIMATE, STK10, STK31, STK32C, STMP1, STN1, STOML3, STPG1, STXBP2, STYXL1, SUCLG2, SULF2, SULT1A1, SULT1C2, SUMF1, SUMF2, SUN2, SUPT3H, SURF1, SVIL, SVIP, SWAP70, SYNC, SYNGR1, SYS1, SYTL3, SYVN1, TAF1B, TAF8, TAGLN, TAGLN2, TAMM41, TAPBPL, TAPT1, TARS1, TATDN1, TATDN3, TBC1D2B, TBC1D7, TBCC, TBCE, TCEA3, TCF19, TCF25, TCF4, TCHP, TCTN2, TDG, TDRD3, TEC, TENT5A, TESC, TESK2, TFAM, TFAP2B, TFB1M, TFCP2, TFIP11, TFPI, TGFA, TGFB1I1, TGIF1, TGM2, TGOLN2, THAP5, THBS1, THEM4, THEMIS2, THNSL2, THOC3, THSD7A, THUMPD3, TIFA, TIMCC, TIMD4, TIMM10, TIMM22, TIPRL, TJP2, TK2, TLCD2, TLCD3A, TLCD4, TLE1, TM2D2, TM4SF18, TM6SF1, TM7SF3, TMA7, TMBIM1, TMC5, TMCC3, TMED4, TMED6, TMEM101, TMEM106C, TMEM109, TMEM116, TMEM126A, TMEM128, TMEM134, TMEM140, TMEM161B, TMEM176A, TMEM176B, TMEM18, TMEM184B, TMEM190, TMEM204, TMEM213, TMEM220, TMEM223, TMEM236, TMEM237, TMEM255B, TMEM263, TMEM51, TMEM52B, TMEM53, TMEM60, TMEM80, TMEM9, TMEM91, TMEM9B, TMPRSS2, TMTC1, TMTC4, TNFAIP8, TNFRSF10A, TNFRSF10C, TNFSF10, TNNI2, TNNT1, TOB1, TOMM34, TOMM40, TOMM7, TOP3A, TOR1A, TOR1B, TOR3A, TP53BP1, TP53INP1, TP63, TPBG, TPCN2, TPGS2, TPI1, TPM1, TPM2, TPRKB, TPSD1, TPST2, TRADD, TRAFD1, TRAPPC2L, TRAPPC3, TRAPPC4, TREM1, TREX1, TRIM2, TRIM22, TRIM31, TRIM37, TRIM38, TRIM52, TRIM6, TRIM69, TRIM7, TRIP6, TRMT61B, TSC22D1, TSEN2, TSFM, TSGA10, TSKU, TSLIG1, TSLP, TSNARE1, TSNAX, TSPAN15, TSPAN32, TSPAN33, TSPAN9, TSSC4, TST, TSTD1, TTC12, TTC19, TTC23, TTC32, TTC39C, TTLL10, TUBA4B, TUBB, TUBB6, TUBE1, TUBGCP4, TUBGCP5, TUFM, TULP4, TXNDC15, TXNL4A, TXNRD2, TYW1B, TYW2, TYW3, U2AF1L4, UAP1, UBE2D1, UBE2E2, UBE2J2, UBE2Z, UBXN10, UCHL3, UCP2, UGDH, UGT2B7, ULBP2, ULK3, ULK4, UMPS, UNC50, UPF2, UPK3A, UPK3B, UQCC1, UQCC2, UQCC6, UQCRQ, URB1, UROD, UROS, USF1, USP12, USP30, USP39, USP49, USP5, USP53, USP6NL, UTP18, UTS2, UVSSA, VAMP4, VAMP5, VANGL1, VASH1, VAV3, VCPKMT, VENTX, VGLL3, VIRMA, VMO1, VNN1, VNN2, VPS26A, VPS28, VPS36, VRK2, VRK3, VSNL1, VSTM1, VTN, VWA8, WASHC3, WDR18, WDR25, WDR41, WDR6, WDR7, WDR73, WDR91, WFIKKN1, WFS1, WHAMM, WIF1, WLS, XBP1, XKR8, XKR9, XPNPEP3, XPO1, XRRA1, XXYLT1, YARS1, YBEY, YEATS4, YIPF5, YPEL3, YPEL4, YTHDC2, YWHAZ, ZBED11, ZBED6, ZBTB1, ZBTB21, ZBTB35, ZBTB38, ZBTB6, ZC2HC1A, ZCCHC4, ZCWPW2, ZDHHC19, ZFAND2A, ZFAND4, ZFP1, ZFP36, ZFP37, ZFP57, ZFP90, ZFYVE21, ZFYVE28, ZMYND10, ZMYND12, ZNF100, ZNF107, ZNF117, ZNF175, ZNF181, ZNF205, ZNF211, ZNF215, ZNF219, ZNF226, ZNF232, ZNF235, ZNF257, ZNF266, ZNF334, ZNF343, ZNF35, ZNF396, ZNF397, ZNF415, ZNF419, ZNF429, ZNF432, ZNF44, ZNF446, ZNF461, ZNF468, ZNF470, ZNF486, ZNF493, ZNF503, ZNF506, ZNF514, ZNF516, ZNF528, ZNF544, ZNF567, ZNF57, ZNF577, ZNF578, ZNF587, ZNF623, ZNF626, ZNF672, ZNF675, ZNF678, ZNF680, ZNF682, ZNF69, ZNF701, ZNF708, ZNF717, ZNF718, ZNF761, ZNF773, ZNF816, ZNF821, ZNF844, ZNF85, ZNF880, ZNF883, ZNF90, ZNF91, ZNF93, ZNG1A, ZNG1B, ZNG1E, ZNHIT3, ZP3, ZRANB3, ZSCAN18, ZSCAN31, ZSWIM7, ZWINT
